Source: Rummagene, which extracts columns of genes from supplementary tables. Genes are given as human symbols even where the study used another organism, and not in the table's order.

Genes (9): ATP5PF, F10, F11, F2, F3, F5, F7, F8, F9
Column: pharmaceutics-16-00294.nxml-Table_7-Formulation; pharmaceutics-16-00294.nxml-Table_8-Formulation; pharmaceutics-16-00294.nxml-Table_9-Formulation

Paper: PMC10892931
